Paper: PMC8715959
Gene lists read by software from the paper's tables and supplementary files (Rummagene). Names were converted to human gene symbols, whatever the organism studied; row order is not kept.

Column: Table_2.docx-0-Genes
Caption: be significantly associated with the prognosis of pancreatic cancer using univariate Cox analysis ( **Supplement Table 2**)  Click here for additional data file
Genes (35): GNAS, NDUFB7, HNRNPU, THBS2, CAPG, PPIC, COL5A2, TUBB, POSTN, PLAU, TGFBI, COL11A1, WWTR1, LAMC1, FN1, LOX, SNAI2, COL6A3, CSE1L, COL10A1, NOX4, VCAN, CKS2, EDNRA, HMGB2, MXRA5, DDX5, INHBA, LOXL2, CDH11, CKS1B, SPOCK1, FAP, YBX1, GREM1

Column: Table_1.docx-0-Genes
Caption: database. A total of 97 invasion-related genes were collected from the CancerSEA website ( **Supplement Table 1**)  Click here for additional data file
Genes (97): PPIC, COL3A1, MMP2, NDUFB7, CCNE1, TXNDC9, COL6A3, VCAN, CSE1L, NOX4, FAP, MMP11, INHBA, WWTR1, LUM, PDGFRB, TUBB, MXRA5, HNRNPM, NID2, PNN, CKS2, CRISPLD2, RGS4, COL10A1, AEBP1, HSD17B4, PRRX1, FBN1, CKS1B, TUBB6, AKR1B1, COL11A1, UBE2V2, HNRNPU, COL5A2, HNRNPDL, IFI30, TMEM158, ITGBL1, DDX5, OLFML2B, GREM1, ATP5PB, LAMB1, CTSK, COL1A1, ADAM12, EDNRA, LGALS1, CDH11, FN1, ASPN, LOXL2, COMP, CBX1, NUAK1, CALD1, HEY1, LAMC1, HMGB2, LRRC15, TNFAIP6, H2AZ1, SPOCK1, BGN, MFAP5, BAG1, SNAI2, COL5A1, YBX1, PSMB4, RALY, COL1A2, AMD1, C1QB, COPZ2, CEMIP, LOX, THY1, LRRC17, GNAS, THBS2, CAPG, SLC25A5, PSMA2, PROS1, COL6A2, TP53I3, SEPHS2, RRAS2, CCN1, POSTN, PLAU, TGFBI, DAB2, CLEC4A

Column: Table_3.docx-0-Genes
Caption: were obtained, of which 531 genes were upregulated and 7 genes were downregulated ( **Supplement Table 3**)  Click here for additional data file
Genes (537): NOTCH2, SEC23A, MFAP5, FKBP10, WT1, LIMS1, COL8A1, PLAU, TCF4, FPR1, IL1RAP, SRGN, LTBP2, RAB23, GLIPR1, ADAMTS7, PTGFRN, MFGE8, ADAMTS2, MSN, IGFL2, NREP, PLN, RGS1, FIBIN, CNN3, MITF, GLT8D2, POSTN, CMTM3, NID2, CRISPLD2, PAPPA, MYOF, EVC, ZCCHC24, FLNC, SCEL, AOC3, LAMA4, MFAP2, NEXN, STON1, GNB4, GJB2, PDGFRL, LTBP1, LAMC1, CCR1, KLK8, ZEB2, VTN, CLEC5A, MAF, MDFIC, KRT5, HOPX, NPR3, LHFPL6, CST2, TGFB2, COL7A1, C1QTNF3, NOX4, COL1A2, FAP, LAMP5, SH3PXD2B, TMEM45A, PDIA2, CLMP, PDGFC, C1QB, SLC37A2, CD109, CDK14, SEMA3C, TMEM158, ZNF469, COL6A3, CHSY1, AREG, ADAM19, COL16A1, FBN1, FNDC1, ANGPTL2, PTGS2, HSD17B6, BASP1, OSBPL8, DCHS1, C1QC, CNN1, CST1, ISM1, PCDHGC3, DACT1, SCUBE3, EDNRA, TIMP3, ZNF521, MYLK, KLK6, LAPTM5, ITGB5, MMP7, RCN3, PMP22, AHNAK2, ICAM1, PLAT, CDH3, ROBO1, BNC2, FBXO32, CHSY3, NDNF, POGLUT2, C5orf46, MOXD1, MYH9, ACTA2, ALOX15B, SLC2A3, SYDE1, MSRB3, C5AR1, DKK3, RECK, SMO, BMP8A, BCAT1, EFEMP1, TWSG1, HEG1, HMCN1, CXCL14, CD53, PSCA, MNDA, CLEC7A, MS4A4A, HAVCR2, SVEP1, COL8A2, RUNX1, PLXNC1, PLIN2, MSR1, HAS2, COL5A2, ITGB1, UNC5B, FBLN2, PALLD, SGCD, RFTN1, RASSF8, HSD11B1, EFS, BICC1, MFAP4, PYGL, RUNX2, ARMH4, SNAI1, BGN, DPYSL3, NPTX1, OMD, GPR176, ELN, FZD1, COL10A1, GJA1, CST6, ASPN, FKBP14, TWIST1, IBSP, ANOS1, CILP2, GFPT2, CERCAM, PODNL1, PLXDC2, AXL, CCN1, ADAMTS4, OLR1, EGFL6, FBXL7, DCBLD2, SERPINF1, SLCO2B1, PXDN, SNAI2, ALDH1L2, PRKG1, MYL9, LEF1, LAMC2, NTM, IGFBP3, XYLT1, KIRREL1, KIAA1217, KRT6B, EPYC, CAV1, IGFBP5, TMEM200A, CXCL10, NID1, FLNA, NUAK1, ITGAV, THY1, FCGR3A, NOTCH3, MN1, CTSK, C1QTNF6, CFH, GXYLT2, PDLIM3, SCT, ISLR, SPARC, MEGF6, C1R, PDGFRB, MEDAG, TENM3, VGLL3, MXRA5, MMP19, MS4A7, RASGRF2, GLIS2, CILP, SPON2, TAGLN, PTPRC, RECQL, GPC6, PDGFRA, CTHRC1, ETS1, ITGA2, RSAD2, SH3PXD2A, ACTG2, ITGB6, FSTL1, CHST11, PLAUR, FZD7, ZNF532, RAB31, MARVELD1, TMEM119, MUC16, ANXA1, CDH11, GREM1, COMP, PLPP4, SMOC2, DSE, AKAP12, MAP1A, SERPINE1, HTRA3, GASK1B, CMKLR2, FPR3, RNF144A, SUGCT, ITGBL1, IRAG1, HLA-DQA1, SFRP4, DAB2, CAVIN1, PLOD2, HTRA1, CRABP2, SLC6A6, TNC, ITGA5, ST6GAL2, PODN, APBA2, DKK1, MMP14, LOX, ADAMTS12, GPRC5A, LRRC17, PCDH7, PRR16, TNFSF4, SLC11A1, GAS7, NKX3-2, SEMA7A, EFEMP2, CD163, FAM180A, KLK7, ITPRIP, ZEB1, TREM1, OLFML2B, GPR68, ARL4C, LOXL1, MRC1, FERMT2, CALD1, IL1R1, MMP2, IL2RA, THBS2, FGF7, KANK4, CALB2, LY6D, CSGALNACT2, OLFML1, CCL13, ABCA1, PLA2G7, PTGIS, FKBP7, FRMD6, S100A9, MXRA8, INHBA, TRAM2, COL4A2, THBS1, ADAM12, CPA3, HIP1, SLAMF8, ALDH1A3, FMO1, IL7R, F13A1, TRPS1, COL3A1, IGLL5, PRRX2, NRP2, SEPTIN11, QKI, CDKN2B, CCN2, RAB34, CYP1B1, ANTXR1, CYTH3, EDIL3, ZFHX4, PTGES, MARCO, CXCL5, PTK7, ADGRA2, NCF2, VIM, FMOD, LRP1, CYBRD1, LMOD1, BMP1, LRRC32, PILRA, LMCD1, SULF2, COL5A1, CCN4, SULF1, KIF26B, LGALS1, TGM2, SERPINH1, ST6GALNAC5, LZTS1, DDR2, C1S, PRELP, PRDM1, SLIT2, GPX8, GLI2, COL6A2, KCNE4, SPSB1, CXCL8, P4HA3, RFLNB, AQP9, ITGA11, SPHK1, WNT2, OLFML3, COLEC12, ITGA1, IGF2, COL11A1, SAMSN1, ROR2, VSIG4, MRC2, SPOCK1, CXCL9, CORIN, LATS2, MMP11, MAB21L2, CPXM1, EMILIN1, AEBP1, FILIP1L, FNDC3B, ITGB2, F2R, PDPN, ARSI, CRISPLD1, GPNMB, LOXL2, FCER1G, ANKRD1, TGFB3, VSTM4, GBP1, TNFAIP6, COPZ2, ALOX5AP, LOXL3, CCDC8, PRSS23, GALNT15, SSC5D, COL1A1, SLC1A3, SCARF2, SCUBE2, CPXM2, TRIM29, WIPF1, PADI1, TIMP2, MATN3, TSHZ3, TGFBI, SORCS2, DIO2, CLEC11A, PHGR1, MME, LRRC15, LUM, EMP1, GLI3, SRPX2, ANO1, SMIM32, CD86, CLIC4, ZFPM2, MYH10, COL5A3, DCN, GAS1, EGR2, CYBB, MMP3, COL6A1, OSMR, PRRX1, C3AR1, CCDC80, KCND2, SFRP2, FCGR2A, JCHAIN, KRT6A, LAMB1, COL15A1, COL4A1, IGFL3, TMEM200B, SMIM3, SSPN, SPON1, MICAL2, RAI14, CDH2, GPR183, WNT5A, PRKD1, S100A2, PPP1R18, CNTN1, FBLN1, PCSK1N, EVI2A, SYNC, PCOLCE, HSPG2, GPR87, ECM2, CCL18, RGS16, CD248, SCGB3A1, KRT17, ARHGAP23, MMP9, COL12A1, CALHM5, GEM, PCDH18, LAMA2, FN1, VCAN, GABRP, CALU, SYNDIG1, XIRP1, ADAMTS14
